Paper: PMC6797570
Gene lists read by software from the paper's tables and supplementary files (Rummagene). Names were converted to human gene symbols, whatever the organism studied; row order is not kept.

Column: CAM4-8-6344.nxml--Name
Caption: stress response signaling pathway factors was reduced in these resistant cells (Figure 5A, Table **2**)  Microarray‐based detection of differentially expressed genes in CNE1/shNC and CNE1/shRIG‐I nasopharyngeal carcinoma cells treated with paclitaxel (paclitaxel dose: 20 μg/mL, duration: 24 h)DDX58JAK2STAT1IRF9CDKN1A（P21）CDK2IGFBP3GADD45AIFIT2IFIT3ISG15IFI44IFNB1IFI16OASLIFIT1RSAD2PPP1R15AHSPA6 /HSPA7XBP1ATF6JUN
Genes (20): ATF6 CDK2 GADD45A IFI16 IFI44 IFIT1 IFIT2 IFIT3 IFNB1 IGFBP3 IRF9 ISG15 JAK2 JUN OASL PPP1R15A RIGI RSAD2 STAT1 XBP1
